Gene lists read by software from the paper's tables and supplementary files (Rummagene). Names were converted to human gene symbols, whatever the organism studied; row order is not kept.

Genes (31): LDHB MDK TUBB1 FCMR LGALS12 FMNL1 MMD SLAMF7 HPSE BCAM TSPAN5 NLRC3 ALDH1A1 AGT IGSF1 GP1BA GPR180 FERMT3 RAMP1 METTL27 RBP7 CD69 NCOR2 EIF4EBP1 HSH2D PTPN22 ADAM8 PRDM1 DMRT1 PPRC1 ADAMTS8
Column: biomedicines-10-00433.nxml--Gene_Name
Caption: and inflammatory signaling. We found various DEGs (Table 2, Table 3, Table 4 and **Table 5**)  Differentially expressed genes (DEGs) while comparing scrambled peptide treated FA with LR-12 + TAK-242 treated AVF FA (+value = higher expression in scrambled peptide treated AVF FA; −value = higher expression in LR-12 + TAK-242 treated AVF femoral artery)METTL27LGALS12AGTRBP7IGSF1ALDH1A1TSPAN5LDHBBCAMMDKADAMTS8GPR180MMDRAMP1EIF4EBP1PTPN22DMRT1NLRC3TUBB1FCMRADAM8HPSESLAMF7CD69GP1BAHSH2DPPRC1PRDM1FERMT3NCOR2FMNL1

Paper: PMC8962355
